Paper: PMC5341953
Gene lists read by software from the paper's tables and supplementary files (Rummagene). Names were converted to human gene symbols, whatever the organism studied; row order is not kept.

Column: oncotarget-07-72908-s002.docx-0-Gene_Name
Caption: and 38 up-regulated genes and only two over-expressed miRNAs were observed (miR-122 and miR-4322; **Supplementary Table 2**)
Genes (50): ABCC3, ACAD10, ACTG2, ALB, APCS, APOA1, APOA2, APOB, APOC3, COLEC11, CP, CRP, CYP2C9, DIO2, F5, FBN2, FERRY3, FGA, FGB, FGG, FGL1, FMO3, FOXF1, FXYD2, FZD8, HP, IGFBP1, ITIH2, ITIH3, KIAA0319L, LPCAT3, MAP3K9, MIA2, NKX2-3, ORM1, ORM2, OXCT1, PBX1, PCDH18, PDZD2, PPP1R35, RABGGTA, RGMA, SERPINA1, SERPINA3, SGCB, TF, TM4SF4, TNFRSF10D, VNN1

Column: oncotarget-07-72908-s002.docx-0-Gene_ID
Caption: and 38 up-regulated genes and only two over-expressed miRNAs were observed (miR-122 and miR-4322; **Supplementary Table 2**)
Genes (51): ABCC3, ACAD10, ACTG2, ALB, APCS, APOA1, APOA2, APOB, APOC3, COLEC11, CP, CRP, CYP2C9, DIO2, F5, FBN2, FERRY3, FGA, FGB, FGG, FGL1, FMO3, FOXF1, FXYD2, FZD8, HP, IGFBP1, ITIH2, ITIH3, ITIH4, KIAA0319L, LPCAT3, MAP3K9, MIA2, NKX2-3, ORM2, OXCT1, PBX1, PCDH18, PDZD2, PPP1R35, RABGGTA, RGMA, RHOA, SERPINA1, SERPINA3, SGCB, TF, TM4SF4, TNFRSF10D, VNN1

Column: oncotarget-07-72908.nxml--Gene_ID; oncotarget-07-72908.nxml--mRNA_Gene_Name
Caption: pair of potential miRNA-mRNA interacting genes identified potential interactions for 38 inversely correlated and **4**  miRNA-mRNA interactions found in metastatic colorectal cancer by pearson correlation analysis of the expression signal identified for those transcripts differentially and exclusively (vs. primary tumors) expressed in colorectal liver metastases (n = 19) as detected by the affymetrix pimeview human gene expression array and the microRNA 3.0 expression arrayENSG00000162616ENSG00000119403ENSG00000080031ENSG00000213901ENSG00000137269ENSG00000117523ENSG00000155545ENSG00000219481ENSG00000090889ENSG00000103485ENSG00000103710ENSG00000154839ENSG00000115112ENSG00000161888ENSG00000108375ENSG00000164251ENSG00000136122ENSG00000137752ENSG00000072571ENSG00000164611ENSG00000223572ENSG00000099139ENSG00000160191ENSG00000239789ENSG00000160214ENSG00000176641ENSG00000120833ENSG00000166959ENSG00000169714ENSG00000140740ENSG00000167220ENSG00000124225
Genes (32): BORA, CASP1, CKMT1A, CNBP, DNAJB4, F2RL1, HDHD2, HMMR, KIF4A, LRRC1, MIER3, MRPS17, MS4A8, NBPF1, PCSK5, PDE9A, PHF19, PMEPA1, PRRC2C, PTPRH, PTTG1, QPRT, RASL12, RNF152, RNF43, RRP1, SKA1, SLC23A3, SOCS2, SPC24, TFCP2L1, UQCRC2
